Source: Rummagene, which extracts columns of genes from supplementary tables. Genes are given as human symbols even where the study used another organism, and not in the table's order.

Genes (14): ACTB, MYH9, WASF2, MYH10, RPN1, PDLIM1, GYS1, SLC7A11, CYFIP1, DSTN, IQGAP1, TLN1, FLNB, FLNA
Column: 40662_2026_511_MOESM1_ESM.docx-0-List_of_14_disulfidptosis-related_gene_1

Paper: PMC13656585
